Paper: PMC13635339
Gene lists read by software from the paper's tables and supplementary files (Rummagene). Names were converted to human gene symbols, whatever the organism studied; row order is not kept.

Column: Table1.xlsx-TableS2_Ranking-Unnamed_1
Genes (45): ADD2, ASCL2, BARX1, CAMK4, CELA3A, CPXM2, CRABP1, CSGALNACT1, DACT2, DKK3, EFEMP1, ELAVL3, ELFN1, FABP5, FAIM2, FOXF1, GABRA2, GAL, HGF, HSD17B13, INHBB, IRF8, LGALS2, MARCHF11, MGAT5B, NDST3, NEFL, NHLH2, NUPR1, OPLAH, PCDH12, PCOLCE2, PTCHD1, RAMP3, SIX6, SPHKAP, SYT1, TBX2, TIPE3, TMED6, TP73, TSHR, VANGL1, VIM, YPEL4
